Gene lists read by software from the paper's tables and supplementary files (Rummagene). Names were converted to human gene symbols, whatever the organism studied; row order is not kept.

Genes (9): CTNNB1 ECM1 GLI2 GSE1 PTCH1 SMARCA4 SMO STAT3 TP53
Column: 401_2022_2464_MOESM4_ESM.xlsx-Info_on_the_selected_mutations-GeneName
Caption: Supplementary Tables 3 A list of key mutations identified in the bulk WES and selected for validation in single-cell DNA. (a) Table summarises 16 mutations selected for validation (b–e) Summaries of Sanger sequencing results listed separately for (b) WNT, (c) SHH, (d) Grp3 and (e) Grp4 patients (XLSX 29 KB)

Genes (30): ADGRB1 BRCA2 CCND2 CCNE2 CDH1 CHD7 DAB2IP DICER1 DLC1 EHMT1 EYA1 FOXO1 GFI1B GLI2 GSE1 IRS2 KCNA1 KLF4 LDB1 MYC MYCN NEURL1 NOTCH1 ODC1 PCDH9 PIK3CA PTEN TGFBR1 TSC1 ZIK1
Column: 401_2022_2464_MOESM5_ESM.xlsx-Sheet1-Unnamed_20
Caption: Supplementary Table 4 A summary of medulloblastoma driver genes covered by focal and sub-chromosomal CNV loci in the single-cell data. Table provides a list of focal and subchromosomal CNVs with identified driver gene loci. The functions of the genes are highlighted. The size, coordinates, and clonal status of CNVs are recorded (XLSX 21 KB)

Paper: PMC9381458
